Gene lists read by software from the paper's tables and supplementary files (Rummagene). Names were converted to human gene symbols, whatever the organism studied; row order is not kept.

Genes (398): DPYD, TUBA1C, PLEKHG3, TTLL11, ACTB, OLFM2, RNF223, SH2B2, ATG10, TAF6, KPTN, OSBPL10, RHOD, PWWP2B, MB21D2, HERC1, PIP5K1A, H2AC6, LARP1B, NANOS3, RAP1GAP, MRPS25, SMIM8, CPNE7, FBRSL1, HM13, LIMD1, UBE2H, THAP4, IPO7, CIC, ANO8, BACE2, SECISBP2L, TSC1, CNIH2, LIMCH1, EGFR, PRELID1, MTA3, SNTB2, NFIB, TRAP1, SLC24A1, AUTS2, MAN2C1, GTF2IRD1, AQP3, ATXN7, TCIM, RHBDF2, PTK6, ZBTB46, ACAT1, TAOK3, CASC3, PPFIBP1, MYO10, RELB, KIF26A, C8orf76, ABCD1, TIGAR, TBC1D1, BAMBI, HDAC10, GALNT2, AURKA, TP63, TSACC, PLXND1, ANP32B, FBXO11, HEG1, SH3PXD2A, CDC42BPA, SLC16A6, IFT81, COMT, E2F6, CLASRP, WDR62, ADGRD1, HCLS1, ZDHHC11B, DNAJC9, UTP6, TXLNG, NRARP, SFMBT2, ARHGAP39, CUEDC1, MIB1, ARHGEF10, MIA2, MYBL1, NUCB1, NRXN3, FRYL, FAM222B, LONP1, ZCCHC14, NUDT22, SENP5, AEBP2, GZMB, TRAF5, DLST, MKLN1, CPLX1, RILPL1, LAMP1, MAP4K5, MROH6, ZSWIM1, SUGCT, RANGAP1, AFF1, ZIC2, SLC35D4, CEBPB, TTC23L, COL4A2, CDK5RAP3, MFSD8, TUT4, TNS4, EMSY, ZG16B, ZSCAN26, BASP1, PLEC, C17orf75, NEGR1, TVP23C, NDUFAF6, PLEKHG1, CSGALNACT1, MAP7D1, HSPA12A, TAOK2, PPHLN1, PCGF6, RALB, RPRD1B, NYAP2, TNRC18, PACS2, ABCC5, SLC25A37, ERMARD, CCAR2, DYNLT2B, MAML3, OGT, ROR2, ZC3H8, CITED1, DNER, LRCH3, RAP1A, DYNC2I1, INF2, SPOP, CREB5, DMRTA2, MID1, ARL5C, LRPPRC, GNG13, BTBD9, ABLIM2, GMEB2, SEC13, GLOD4, NUDCD3, EIF3I, VPS72, SNED1, GABRE, GPT2, KCTD1, CRTC3, PTK2, ANO2, KANSL2, SCLT1, ZNF532, PDE4D, ADAM10, EHBP1L1, RRM2, TLE4, ADARB1, MIA3, THSD7B, JADE2, PACS1, RXFP1, ADSS1, PUS1, PXDN, APPBP2, COL5A1, SUPT5H, CELF1, FOXD4, COPG2, SLC22A3, PPP1R15A, FN3K, HMGB3, ERC1, STAG2, PLEKHA2, ENOSF1, RB1, GCN1, DRAM1, DBN1, OIT3, EPB41, GARRE1, PDXK, MC1R, SERF2, ZFAND3, SIPA1, STARD8, MACROD1, ZNF331, ATP1B3, CBARP, RPL38, MSI2, EXOC3, GDA, MRTFA, QRICH2, TLE1, ESPN, ADGRG1, SRRM1, SETX, NFS1, AP5M1, MFSD1, A4GALT, RPL32, PDE3A, CLCN4, SELENOH, ATRX, KAT6A, GOLM2, COX19, FTH1, OTOS, ASPHD1, UBXN2A, SPIRE2, LARP4, ARHGAP23, BCL2L11, NPM1, CHST13, RNF213, FSTL3, PRRC2C, SPTSSA, NEK6, NFKBIZ, BHLHA15, HSPG2, GOLGB1, GNAS, PTCD1, SDK1, MCM2, CDYL2, GP1BB, NTMT1, TLL1, DCAF7, ARHGAP32, GREB1L, ABCG1, MORF4L1, RBM14, SAFB, PDE10A, FAM81A, ZNF804A, C1orf216, TPTEP2-CSNK1E, WDR41, TMEM120B, ATXN1, POC1A, GALNS, ZNF436, TCF7L2, LTBP1, KLHL13, STK4, UBE3C, MRC2, CAVIN1, KIF5B, SPECC1, MICOS13, DGKD, SMCHD1, LBR, KRT7, INPP4A, H1-4, GATAD1, H2BC12, ZFHX3, MAFK, MFSD12, HMG20B, DIAPH1, WDR74, PDE9A, ARRB2, RICTOR, MOB3A, ZNF550, HNRNPAB, TOMM40, MAPK1, SRSF11, DMGDH, CREBBP, CCAR1, BIRC6, ATF1, ESAM, GMDS, PGK1, ADAMTS10, PRKCZ, SEC24D, DGKH, H1-10, TUBB8, NIF3L1, SMC5, SLMAP, DSN1, CHMP1B, SPINK13, SUV39H1, UCN2, MKI67, MATCAP1, TMEM69, SERBP1, OR51B2, FBLN7, RSU1, FAF1, VPS45, RBMS2, SRRM2, DST, RERE, ZBTB7A, FNDC3A, PIP4K2A, CPSF3, LENG8, CDH24, GHDC, PPP6R2, ANKLE2, RSRP1, BICC1, GALNT17, GRAMD2A, PIAS4, PTMA, KCNH3, PDS5A, CAMTA1, NUP214, TFAP2A, GRM7, TMEM106C, OIP5, ANAPC16, EXOSC6, PCGF3, AJUBA, CHMP6, ASB4
Column: pnas.2404509121.sd02.xlsx-IP_CLIP_IgG_peakClusters_normed-Unnamed_15

Genes (399): MFSD12, LTBP1, TRAP1, MYBL1, NRXN3, TLL1, ZNF331, C17orf75, SPINK13, EHBP1L1, PTK2, HEG1, ESPN, SDK1, CUEDC1, ZNF550, ZDHHC11B, PIP4K2A, PPHLN1, SLC35D4, MAFK, CHMP1B, LBR, MAP4K5, COX19, RALB, GNG13, DMRTA2, HSPG2, RB1, CPLX1, ESAM, CDYL2, PLEKHG3, ZFAND3, PUS1, MFSD8, TBC1D1, RILPL1, RANGAP1, ADGRD1, SFMBT2, ANP32B, SEC13, H2AC6, TNS4, GHDC, KLHL13, GZMB, SNED1, BIRC6, CNIH2, MSI2, LAMP1, COL4A2, LIMD1, SPOP, IFT81, PCGF3, OIP5, CAMTA1, MYO10, FAF1, NFIB, A4GALT, SLMAP, RPL38, PDE3A, TAF6, PRELID1, MAP7D1, MORF4L1, MICOS13, SEC24D, CBARP, SCLT1, FAM222B, CITED1, RICTOR, QRICH2, VPS72, SNTB2, RRM2, MFSD1, ARHGAP32, SRRM2, PTCD1, SH3PXD2A, INF2, LRCH3, DRAM1, SLC24A1, ARRB2, DYNC2I1, GMEB2, SPIRE2, DIAPH1, FNDC3A, THAP4, DCAF7, RNF213, PDE9A, MAPK1, BICC1, CHMP6, CPNE7, APPBP2, PIAS4, WDR62, RHBDF2, TMEM120B, FBRSL1, AQP3, MC1R, GALNT17, WDR74, PLEC, CREBBP, KIF5B, PPP1R15A, TSACC, MOB3A, KPTN, AHRR, CHST13, TPTEP2-CSNK1E, UBXN2A, TXLNG, ANO2, PLXND1, GOLGB1, GALNT2, NTMT1, DLST, RBM14, PWWP2B, ERMARD, NUP214, PACS2, LENG8, TNRC18, GALNS, BACE2, FAM81A, MIB1, MKLN1, RELB, SETX, STARD8, BAMBI, BTBD9, GNAS, MRTFA, RBMS2, VPS45, CCAR2, GMDS, MIA2, FN3K, ZC3H8, ATP1B3, CIC, LONP1, OTOS, ROR2, MTA3, TUBA1C, RPRD1B, E2F6, SMCHD1, TUT4, AJUBA, SMC5, MRC2, DYNLT2B, SH2B2, CLCN4, ZSWIM1, NEGR1, RPL32, ARHGAP39, GPT2, PTMA, EIF3I, ACTB, ZIC2, SLC16A6, POC1A, THSD7B, PTK6, ENOSF1, ZNF436, TFAP2A, ABLIM2, ZG16B, SERF2, ATG10, EMSY, ARHGAP23, ZSCAN26, GLOD4, MB21D2, HMGB3, RHOD, AFF1, TTC23L, FOXD4, HSPA12A, UTP6, SPTSSA, CDK5RAP3, SUGCT, RAP1GAP, NRARP, H1-4, ASB4, GCN1, HERC1, SIPA1, CELF1, GREB1L, DBN1, HNRNPAB, KCNH3, MCM2, COPG2, ADSS1, DSN1, FSTL3, HDAC10, CASC3, CSGALNACT1, ANAPC16, MIA3, CDH24, ASPHD1, BCL2L11, PLEKHA2, SLC22A3, DPYD, ZBTB7A, H2BC12, MAML3, CPSF3, TIGAR, EGFR, BASP1, NEK6, GABRE, SUPT5H, ADAMTS10, TCF7L2, KCTD1, GTF2IRD1, HMG20B, MID1, UCN2, EXOSC6, FBLN7, COMT, TAOK2, SRRM1, TUBB8, BHLHA15, ABCC5, ZNF532, H1-10, HCLS1, TMEM69, AEBP2, JADE2, NDUFAF6, UBE3C, C8orf76, SENP5, PDXK, DGKD, CAVIN1, DNAJC9, KRT7, ZNF804A, NUCB1, PCGF6, TMEM106C, MACROD1, GRM7, ZBTB46, SAFB, INPP4A, MKI67, GDA, RSRP1, IPO7, SPECC1, SUV39H1, MAN2C1, ABCD1, WDR41, CRTC3, SRSF11, KAT6A, NPM1, NUDT22, NFKBIZ, TOMM40, PLEKHG1, PPP6R2, TP63, TCIM, SLC25A37, ANO8, DNER, TAOK3, ERC1, ARL5C, DGKH, RERE, NFS1, RXFP1, OLFM2, RSU1, DMGDH, DST, AURKA, MRPS25, AUTS2, KANSL2, COL5A1, PPFIBP1, ADARB1, STK4, ZCCHC14, LIMCH1, TVP23C, OGT, ATXN1, KIF26A, NANOS3, GOLM2, EXOC3, SERBP1, C1orf216, ANKLE2, ADAM10, RNF223, NUDCD3, ATF1, AP5M1, ARHGEF10, RAP1A, NYAP2, PRKCZ, GARRE1, OIT3, UBE2H, PDE10A, PIP5K1A, FTH1, SMIM8, CLASRP, TLE1, PACS1, SELENOH, FRYL, GP1BB, PDS5A, SECISBP2L, CEBPB, ABCG1, OSBPL10, ADGRG1, TLE4, CCAR1, GRAMD2A, LARP1B, HM13, MROH6, TSC1, ATRX, OR51B2, STAG2, PRRC2C, ATXN7, LARP4, TTLL11, CREB5, GATAD1, CDC42BPA, NIF3L1, MATCAP1, PGK1, LRPPRC, TRAF5, ZFHX3, ACAT1, PDE4D, EPB41, PXDN, FBXO11
Column: pnas.2404509121.sd02.xlsx-IP_CLIP_IgG_peakClusters_normed-Unnamed_16

Paper: PMC11459197
